Gene lists read by software from the paper's tables and supplementary files (Rummagene). Names were converted to human gene symbols, whatever the organism studied; row order is not kept.

Genes (100): AKT2, IKBKB, FNIP1, DVL3, MAP2K2, SGK1, P3R3URF-PIK3R3, RPS6KB1, ATP6V1D, SOS1, LAMTOR2, ATP6V1B2, TTI1, HRAS, AKT1S1, RHEB, TELO2, PIK3R1, STRADB, FZD2, MLST8, RRAGC, PIK3R2, DEPDC5, GRB2, FZD4, SESN2, KRAS, SKP2, STK11, DVL2, CAB39, RPS6, RPTOR, PIK3CD, RRAGA, ATP6V1H, ATP6V1E1, SEC13, SEH1L, FZD6, EIF4EBP1, ATP6V1G1, MAPK3, PIK3R3, IGF1R, RPS6KA1, PRKCA, PDPK1, PRKAA1, ATP6V1F, LAMTOR1, WNT5A, RRAGB, LAMTOR5, EIF4E2, WNT3, EIF4B, SLC7A5, ATP6V1A, RHOA, MIOS, PIK3CB, EIF4E, TNFRSF1A, WNT5B, CAB39L, LAMTOR4, CLIP1, CHUK, AKT1, SLC38A9, MAP2K1, FLCN, LAMTOR3, BRAF, NPRL3, NRAS, LPIN1, LRP6, RICTOR, TSC1, WNT10B, TSC2, FZD7, MAPKAP1, RPS6KB2, RAF1, NPRL2, WDR24, MTOR, LRP5, ATP6V1C1, ULK1, ATP6V1C2, GSK3B, IRS1, DVL1, SLC3A2, SOS2
Column: aging-13-203448-s010.xlsx-mTOR_pathway-Unnamed_0
Caption: involved in several mostly affected KEGG pathways. For a more detailed info, see the **Supplementary Table 9**

Genes (100): ATP6V1C1, ATP6V1C2, RPS6, TBC1D7, SGK1, RPS6KB2, MLST8, FZD2, PIK3R2, RPTOR, RPS6KA1, SOS1, LRP5, LAMTOR1, LRP6, MAPK3, KRAS, AKT1, DVL2, CLIP1, SLC7A5, WDR24, RRAGA, SOS2, RHOA, SKP2, CAB39L, WNT5B, RAF1, PRKAA1, MAP2K1, MIOS, PIK3CB, ATP6V1H, TTI1, EIF4E2, FLCN, STRADB, AKT1S1, SLC38A9, IGF1R, FZD6, PDPK1, EIF4EBP1, RPS6KB1, LAMTOR4, NPRL3, TELO2, RICTOR, FNIP1, RHEB, STK11, HRAS, LPIN1, ULK1, DVL1, MAPKAP1, IKBKB, IRS1, PRKCA, WNT3, AKT2, ATP6V1G1, FZD4, NRAS, PIK3R3, ATP6V1E1, SLC3A2, MTOR, SEC13, TSC1, TNFRSF1A, ATP6V1F, CHUK, GRB2, FZD7, CAB39, ATP6V1D, RRAGB, DEPDC5, LAMTOR5, PIK3CD, LAMTOR3, DVL3, TSC2, NPRL2, MAP2K2, SESN2, EIF4B, BRAF, PIK3R1, ATP6V1A, RRAGC, EIF4E, WNT10B, SEH1L, GSK3B, LAMTOR2, ATP6V1B2, WNT5A
Column: aging-13-203448-s010.xlsx-mTOR_pathway-Supplementary_Table_9_Differential_expression_of_genes_participating_AMPK_mTOR_pathways_and_genes_involved_in_mitophagy_and_autophagy
Caption: involved in several mostly affected KEGG pathways. For a more detailed info, see the **Supplementary Table 9**

Paper: PMC8436938 (part 3 of 3)
